Paper: PMC12858516
Gene lists read by software from the paper's tables and supplementary files (Rummagene). Names were converted to human gene symbols, whatever the organism studied; row order is not kept.

Column: 10067_2025_7669_MOESM3_ESM.xlsx-Top_Genes-CTD_top200
Genes (191): IL1A TNF BTG2 BMAL1 APP CYP19A1 STAT3 HCRT BIRC5 PRNP RIPK1 MLKL IL6 PLIN2 GNRH1 GAST DIABLO LEP MTNR1A PENK MMP2 BAX SULT1A1 NOS3 HMOX2 SOD2 GCLC CRY2 BCL2L1 CYP1A1 ESR1 NOS2 G6PD PPARA SHC1 CYP1B1 PTEN PROM1 NFKB1 CD14 BAK1 BID ACSL4 GPX4 ESR2 CASP9 FUNDC1 GATA4 GSR CASP3 RGN YAP1 HCRTR2 ALPI BNIP3 CAT CASP1 NFE2L2 BDNF BCL2 MKI67 CDKN1A KEAP1 BECN1 IFNG SQSTM1 TSHB ATF6 POMC KDR CYP1A2 AMH FCGR2B HMGB1 MMP9 OPA1 FOS PAQR8 ACHE CLEC6A MAD1L1 ERN1 CXCL10 IL2 SLC22A2 FAS TH ATG7 LHB GCLM CYP2C19 ADORA2B STAT1 POU5F1 AR HDAC3 ASTL GPX1 SLC2A4 CCR7 RELA CCNB1 NKX2-5 CCL5 KL S100G PPARGC1A CDK1 CASP12 FIS1 INSR LY96 CRY1 NTRK2 NEFH SYP SOD1 GSTP1 ATF2 BBC3 ABCB6 PTGS2 NPPB DNM1L PRL GPT CYP2E1 PER2 SNCA MTOR CASP8 TP53 PIK3R1 IL1B MYL7 TLR4 FN1 NEDD4 IZUMO1R MYD88 HMOX1 CCND1 GFAP PGR NFKBIA TGFB1 GNRHR DDIT3 CCL2 MAD2L1 PPARG AKR1C3 EIF2AK3 CISH MCL1 RARA MFN1 MFN2 MAPT MAPK1 AKT1 YY1 TFAM DRD2 TF SIRT1 NQO2 TFRC PCNA SLC6A3 HSPA5 BAD NR3C1 ATG5 VEGFA CDK2 CYBB CYP7A1 FGF9 CDK4 PARP1 NES MAP1LC3A NOS1 CRP NQO1 RIPK3 PER1 MTNR1B MAPK3 PINK1

Column: 10067_2025_7669_MOESM3_ESM.xlsx-Top_Genes-GeneCard_top200
Genes (200): IL1B PER1 HTT NDUFS4 NTS TPH1 OXT GNAI1 JUN ACHE GCLM GPR62 SPR AGTR1 ASMT MYC RGS4 ESR1 NFKB1 ESRRB NQO2 NR1H2 CASP2 GNAI3 PRKCA HCRT NFE2L2 CACNA1B GSR NOS2 EDN1 GCK IGF1 LEP LGR6 ECE1 BDNF CALB2 GNA13 CRY1 GDNF INS CYP21A2 CASP3 GNRH1 OXTR PARP1 MAP2 PTGS2 ALG1 CRH TDO2 IBSP CYP1A1 BGLAP CYP19A1 PTPA HIF1A MT1F IL2RB MAPK1 PRL VIP SNCA VEGFA MAPK3 NMUR1 IL2 RORC RORA TUBB MAPK8 GNB2 INSR SLC22A8 G6PC2 CYP3A7 PAH GPR135 AKT1 CLOCK YWHAZ CYCS GPR50 GPR61 TRH NR1H4 TMSB10 FOXO1 GHRL MMP9 IDO1 TH SST MAPK9 GH1 CYP1A2 SP1 NTF3 IL6 PCSK1 GNA11 NPAS2 IFNG CP GFAP ABCB4 ADRB1 IL2RA IDO2 GNAI2 CSNK1D GNB4 TAC1 BCL2 TNFRSF11B FSHR CYP3A4 GNAS EPX TIMELESS ALB RELA CRY2 MAOB HMOX1 SYP CREM CALM1 BMAL1 HTR3A PER3 PER2 RARA LBR ENO2 OPN4 CAT SULT1A1 MAOA ABCB11 SULT1A2 CYP3A43 ATP8B1 DDC SOD1 GCKR PDE4A CYP2D6 POMC TPH2 DRD4 CYP2C19 PRKCB AMH HGF STAT3 ADCY10 CALR EDNRB BAX MT3 AVP GNRHR AANAT GAL G6PD SIRT1 MTNR1B EPRS1 GNAQ NES CAMK2A EGF TGFB1 GCH1 GSK3B SOD2 ADCYAP1 CASP9 CYP1B1 MTNR1A ALOX5 OPN3 GHRH FOS CGA MPO TSPO TNF CREB1 PIK3CG CYP2C9 HTR2C GIP HTR2B MPDZ MT2A RORB ARSH

Column: 10067_2025_7669_MOESM3_ESM.xlsx-Top_Genes-SwissTargetPrediction_top100; 10067_2025_7669_MOESM3_ESM.xlsx-SwissTargetPrediction-Common_name
Genes (97): DUT IGF1R HRH3 BACE2 BRD4 PARP1 AR CDK4 MTNR1B MAPKAPK2 GRM1 ERBB2 ADRA2A DRD3 TRPV1 MTNR1A HTR5A MPO KCNK3 LTA4H PDE9A MAPK8 ADORA2B NQO2 BAZ2B STS PGR ADRA2B GRK6 ADRA2C FAAH GABRA1 HTR1D BAZ2A HTR1E GRM4 TLR7 DUSP3 IRAK4 HTR2B GSK3A KAT2B TYMS NR3C2 GRM5 PIK3CD PRKDC PIK3C2A KCNK9 HTR1A HTR6 FLT4 ITK EGFR PDE4D MDM2 DRD1 TYMP TTK HTR7 RPS6KA3 PIK3CA SLC6A3 NOS3 PIK3C2B SLC6A2 NR3C1 MAPK10 PIM2 HTR2A HTR4 PLA2G2A PKM PIK3CG HTR2C PTK6 TRPA1 CDK8 HRH1 DRD2 ADORA3 OPRK1 MMP9 CREBBP SIGMAR1 LRRK2 PTGS2 HTR1B BCHE SLC6A4 PORCN PKN2 KDR ACHE HRH2 PIK3CB HSD11B1

Column: 10067_2025_7669_MOESM3_ESM.xlsx-Sheet5-CASP3
Genes (404): ARSH RORB NQO2 APP GNAS CCNB1 OPRK1 CYP1A2 BDNF BACE2 DDC GRM4 CREBBP CYP7A1 KAT2B YAP1 GNB2 MT2A ESRRB NFKBIA TSPO PAQR8 POMC SNCA NDUFS4 GNB4 SULT1A2 NR3C1 CYP19A1 ENO2 ADRA2A ALG1 EGFR GSR INS MAP1LC3A CYP1A1 GHRL ADRB1 ADORA3 NFKB1 IL1B GABRA1 AANAT ITK FUNDC1 GCKR CREB1 SYP SLC6A2 MAD2L1 IL2RB TFRC KCNK9 GNAI2 CYP3A7 CDK8 IL2RA MAPK10 HMOX2 ADCYAP1 CYP1B1 CRH MYL7 TDO2 BAK1 EPX TIMELESS RIPK3 OPN4 BCL2L1 TF RGS4 BID TAC1 VEGFA CCL5 CASP2 CLOCK CAT HTR2B TSHB GPR50 DRD2 GNA11 PRKCB CASP12 STAT3 GATA4 CACNA1B PPARGC1A MYD88 HTR5A CASP1 DRD3 TP53 CASP9 CRY2 DDIT3 ADRA2C JUN STAT1 BNIP3 MMP2 MCL1 SLC6A3 PTGS2 PORCN PIK3R1 SPR GIP HTR1E BTG2 MFN1 MFN2 GPT KL CDK2 MDM2 HRH2 SQSTM1 KCNK3 NES HDAC3 AKR1C3 FIS1 GPR61 CXCL10 GNAQ NOS2 NFE2L2 DUSP3 PPARA NTRK2 HMGB1 OPN3 HRH1 TYMS RGN ALPI BIRC5 GNA13 TRH PIK3C2B EDNRB TLR4 GCH1 HIF1A CASP8 GRM1 ADRA2B NR1H2 CYP2D6 TPH2 LTA4H SIRT1 DNM1L PENK LY96 PGR IL1A STS CDKN1A AVP NTS FAS ATP8B1 CISH SP1 BAZ2A EIF2AK3 NKX2-5 CYBB SLC2A4 PIK3CA PCSK1 MAPT BBC3 PER2 FCGR2B MTOR PRNP GPR62 BAD MTNR1A MPO ATG5 AMH GNAI1 MAPKAPK2 ASMT TPH1 BAZ2B DUT PIK3CG CSNK1D NPAS2 HCRTR2 ERN1 CD14 GSK3A PARP1 PKN2 MAP2 CLEC6A ASTL HRH3 GAST NOS3 CAMK2A IL6 NEDD4 LGR6 CALM1 PAH CALB2 ALOX5 SOD2 MPDZ PKM CYP2C19 EPRS1 BGLAP BMAL1 GH1 PDE4A SHC1 NEFH G6PC2 HTR1A MAPK3 HTR6 TNFRSF11B SULT1A1 LHB TRPV1 IDO2 TFAM RIPK1 IRAK4 LEP GCK LBR RORA PIK3CD PINK1 FLT4 IGF1 CRP ERBB2 PDE9A NQO1 PIK3C2A SLC22A8 CALR HSD11B1 CREM HTR7 GPR135 PTEN MYC MAPK1 RPS6KA3 ECE1 HCRT ABCB6 CYP3A43 HTT OXTR DRD1 CRY1 PRKCA GAL NOS1 BECN1 CDK1 DIABLO HTR4 PER1 TUBB HTR2C ABCB11 YWHAZ FGF9 INSR PTPA HTR1D AKT1 SST CYP21A2 CDK4 RELA SOD1 HTR2A HTR1B TYMP S100G HMOX1 TNF IGF1R POU5F1 SLC6A4 AGTR1 ATG7 GSK3B FOS MAOB BRD4 BCL2 FN1 ADCY10 ADORA2B FOXO1 NTF3 PCNA YY1 HSPA5 ALB ACHE MMP9 GRM5 PDE4D PLA2G2A HTR3A GPX4 MAPK9 G6PD GNAI3 GHRH NMUR1 ESR2 GPX1 CYP2E1 PPARG SIGMAR1 MT1F FAAH CYP2C9 PTK6 IL2 IBSP RORC GSTP1 TH LRRK2 MAD1L1 AR GRK6 NR3C2 GFAP IFNG ABCB4 MT3 TLR7 VIP CP PER3 TGFB1 MTNR1B BCHE CCR7 TTK FSHR EDN1 PRL PRKDC TMSB10 GNRHR MAOA CCND1 GCLC RARA NR1H4 NPPB PROM1 GDNF ATF6 EGF CCL2 MAPK8 OPA1 PIM2 ACSL4 ESR1 KDR OXT GCLM PLIN2 CYP3A4 DRD4 CGA TRPA1 PIK3CB MLKL HGF MKI67 SLC22A2 IZUMO1R BAX GNRH1 IDO1 KEAP1 CYCS ATF2

Column: 10067_2025_7669_MOESM3_ESM.xlsx-CTD-Gene_Symbol
Genes (369): GFAP CAT FIS1 S100G LHB MAP2 CXCL10 RPL19 TSHB DIABLO PSMD3 PARP1 RPL23 SYT5 LEP POU5F1 NEDD4 SNCA AKR1C3 GRIN2B EIF4G2 ENO2 GCLC RPL3 AKT1 PPARG DNM1L MAP1LC3B MIEF2 BNIP3L CRP ATG5 CALM1 PPARGC1A PLIN2 ALDH5A1 NQO2 RORA PROM1 GPX2 CCND1 MAP2K1 PSMC4 CASP1 HSP90AA1 COX6B1 NOX4 HSF1 TUBB TNF PTEN BECN1 ALPI CDKN2A ACADM ACAT1 ARNT FAS PIK3R1 NKX2-5 ERCC1 ATF6 MFF CDKN1B GNRH2 NTRK2 ATF4 BDNF EIF2S1 AKR7A3 CASP12 PCNA PRL NFE2L2 PAQR8 SETDB1 GAST IL6 CYP1B1 LY96 SULT1A3 OPA1 MKI67 RAF1 CD36 RARA GSTP1 ACSM3 NFKB1 MAPK9 DDIT3 CDKN1A PGR CYCS ALAS1 HSPA1A SNAP23 DRD2 EIF2AK3 RENBP PTGS2 CTSD UGT1A6 BMP15 G6PD POMC TH MAP1LC3A TNFRSF1B GPX1 MYL7 CASP8 GSTA5 INS MAD1L1 CTSB P2RY4 CYP8B1 CTNNB1 SYP SHC1 YAP1 H2AX KEAP1 HSPA9 NRF1 MAD2L1 NPPB PIK3C2B FGF9 YWHAB VAMP5 PER3 FASN FOXO1 PSEN1 IL1B TPH2 GNRHR CCNB1 NOS1 CYBB TFRC CYP2E1 HMOX2 KISS1 STAT4 NQO1 MT2A CLOCK RPS7 EIF4EBP1 PAWR ACHE TFF1 GJA1 NR1H3 COX4I1 ASTL BMAL1 MT1A CAPN1 FSHB GRB2 MMP9 PRNP EEF1G TF PMAIP1 ZP2 NOS3 ERN1 NOX5 NPVF ADIPOQ GSTM1 COX7A2L AGT HDAC3 ABCB1 MFN1 PECR BCL2 ADORA2B NFKBIA NCOA1 HSPA5 IL2 XBP1 PDE1B BAX SQSTM1 TSLP VEGFA CD200 GPX4 SLC18A2 STAT3 YY1 MTNR1A GSK3B STAT6 CRY2 IL23A SIRT1 SLC6A3 RAB7A HCRTR2 PENK TFAM PINK1 CYP27A1 HAVCR1 AGER CDK4 SOD2 CRY1 ELK1 BID KRT19 TLR4 CASP3 UBB AIF1 KDR GAP43 RUNX2 CKB HCRT FN1 BAK1 TDO2 KL HMGB1 CCK ACTA2 AR CYP1A2 FOS DLG4 MTOR GSR MAPK1 RPS19 ITPR3 APAF1 RGN ACADS ATP6V1C1 CLEC6A ESR2 CYP19A1 MYD88 CEBPB BNIP3 PPARA COLEC12 MMP2 MME INSR SREBF1 FASLG LHCGR MAPK10 BCL2L15 BIRC5 NES E2F1 ECHS1 IL10 VPS45 IL4 MMP14 MBP SLC22A2 PER2 BDH2 CCL5 ATG7 ATF2 ATM ITPR1 BACE1 GNRH1 PF4 BBC3 CDK1 IL1A TWIST1 FUNDC1 BCL2L1 TIMP2 GRIN1 ESR1 NPM1 BTG2 RELA CREB1 FABP4 MCL1 MFN2 NCOA3 CISH SLC2A4 DNM2 NEFH MAPT PDGFRA CDK2 CYP1A1 GGT1 IRS2 MAPK8 GH1 CYP2C19 BGLAP SOD1 AMH LRP1 SULT1A1 PER1 IFNG RIPK1 NR3C1 CCR7 CYP7A1 MTNR1B GATA4 DRD1 CD14 IGF1 STAT1 MAP2K6 IRS1 TRAPPC6A APP ACAN MAPK3 FCGR2B JUN GSTA4 ABCB6 CASP9 MLKL LAMP2 CCL2 LPL HIF1A HMOX1 GCLM IZUMO1R BAD NR1I2 AOX1 ME1 ALB PRKN ACSL4 TGFB1 TP53 TRADD RIPK3 ALPL GPT DAP3 IL11 TNFAIP3 BCL2L11 NOS2

Column: 10067_2025_7669_MOESM3_ESM.xlsx-GeneCard-Gene_Symbol
Genes (690): GGT1 CAMK2A CCK MAP2 CYP1A1 MESD KAT2B OTUD1 CYP3A4 YWHAB F7 PTMA CHD4 FANCI APOL6 TOP1 NES NOTUM F2 LRRC59 FOS ANKRD12 CCL24 ACKR1 DCANP1 INSR ADCYAP1 CIT KLHL20 POR CASP3 SIRT3 POMC IRS1 PRKDC TNFRSF11B EPRS1 CDKN1A NQO2 CYP3A5 EBP CCNA2 ARRB1 GH1 TRPC6 GFAP HDAC10 ABHD14B CAT SREBF2 RORC TOMM20 ATF4 FSHB RACK1 CCDC167 TRH TAC1 DAPK1 NPTX2 SLC4A7 EDNRB SERPINA7 DDIT3 VPS35 EGF SULT1E1 CP PRRT2 CD36 GAST EGFR NTF3 CAPNS1 TBCD GCKR RPRD2 TRPV4 CEBPB RECK ATP8B1 HTR2C MTNR1A SULT1A1 ZDHHC16 PEX14 LRRK2 SMC3 MAPK1 UBA1 DRD1 MT1E AANAT TSC22D1 WAPL TFF1 CXCL10 PSMD8 MT-ATP6 FLNA ALPP CYP2C19 DYNC1H1 PSMD2 ZNF460 EMC7 DDHD2 CGA FAM241B GGT7 RNF41 CRELD1 PTGS2 MT2A CACNA1B NQO1 PPIA AGT ALOX5 ADRB1 HBG2 XDH DRD3 REN HDAC3 TRAF6 TEP1 RGS4 ORM1 SETD2 EIF3A ECE1 PSME3IP1 PTPA PTK2 JUN MARF1 PTEN BTBD1 PARK7 CASP9 LPL MRGPRX1 CREB1 MADCAM1 MMP3 SLIT1 PTPN3 EZH2 UCP1 PRL ROCK1 STAT3 ROCK2 CSE1L S100B CASP1 EVA1A NAP1L4 NR3C1 F2RL2 IRS4 BAZ1A MAMLD1 KCNMA1 CCL5 CALB2 KRT19 RAI1 GHRL ECE2 SYNCRIP ARHGAP1 GNAQ VARS1 MT1F HMOX2 ERN1 GPLD1 TMEM14A TMEM230 HTR4 PRELID1 ASCL1 HTR2A STXBP1 MMP2 CYP21A2 PTX3 MB SOX9 RAC1 MYLK KCNH4 ALB GPR50 FSTL1 PEA15 HNRNPH1 GNB1 MT1A SLC6A4 SMAD1 APP HP CDH4 KCNJ9 INTS1 ASMT ATF1 GAL CSNK1D NGF CASP2 ITGAV MMP1 HTT IPO9 CANX MAOA TP53 BCL2 KRIT1 CREM GSK3B BCHE PCNX4 COG8 PPP6R1 CCKAR ALPK1 RARA CCL11 MUC2 RORA PDGFRB TINF2 SCYL1 SLC2A4 EPO MIA3 COMT ATP5MC3 MPO CDC16 TMSB10 NR1H4 IRF2BP2 RELA AP4E1 IL2 TIAL1 AMOTL2 TVP23B CUL7 YWHAE MECP2 IL1B ERG28 RGS12 PDK1 RORB CYP1B1 ARNT STS BBOX1 MAPK14 KLHL12 EXOC1 HDAC7 HTR2B GNB4 CYP1A2 AR BAZ1B CYP3A7 IL2RA NDUFS4 WASHC4 BRCA1 PTPN13 CYP27C1 MFF BGLAP OPN3 GPM6B KPNB1 PPP2R3C SLC30A1 XRCC5 PRKACA HIF1A PAH RGS10 BMP6 CYP2D6 GPR135 RIPOR2 PRKCA CCND1 LIPE MAPK3 GALNS GNRH2 SYP RPS6KA1 CYP3A43 SLC3A2 MYO9A DISP3 PPM1G SPP1 IGFBP3 TMX2 DLL4 WNT4 LRP3 COL9A2 ANXA6 MT1X GPR61 GHRH MACF1 GBA2 ERCC6 CRH UBAP2L MAPK10 ITGB3 SLK ATIC GPR62 CD34 NOS1 LBR ESR1 HDAC5 KCNK18 LGR6 ASAP3 GPT SDHD GATAD2B CYP19A1 COX11 CLASP1 ARHGAP28 HCRT TNF UBQLN2 IBSP ADRA1B CD99 KLHL5 POLI ICAM1 BDNF TUBB3 SST BCL2L1 MLEC LTBR ITM2C MAPK8 HTR1A IL6 RGS2 LAPTM4A MDM2 ADCYAP1R1 EDN1 RNPC3 CMIP AP1B1 DNMT1 ADCY3 SKP1 BSG MTOR CTPS2 TANGO6 RUNX2 SLC22A8 TRIP12 PPARG SYNE2 PINK1 COG1 FDXR LHCGR NFE2L2 CLDND1 CDH11 PEAK1 GCK SMARCD1 BAK1 CRP CALR TP73 CKB RAB10 USP34 NOS2 NMUR1 HSPG2 CTNNA1 PRNP FOXO1 ADIPOQ MCC MAPK9 ATRAID VIP VAPB HMGN2 OTX1 CES1 TIMELESS HTRA1 SPR CDKN1B PDIA3 IDO2 TLN1 ATF2 CIAO2B PKD1L2 RTRAF MTMR6 F8A1 LPP PDE4A SLC2A3 TH PPIG UBQLN1 BCL2L13 SREBF1 INS CGB5 IL10 EPX NPAS2 HPRT1 PLIN1 YWHAQ ITLN1 GEMIN2 HARS1 PIK3CG VIM PER1 FSHR NASP BHLHE41 SOX11 HECTD1 GNA13 MAOB PDE1A GCLC AMH GNAI2 LOX MMP9 COG4 SRI CAND1 PLA2G2A RNF2 KLF17 VCAM1 JUNB TPH1 MMP14 MT3 USP28 CSN2 TFAP2A CYP2C9 C10orf90 NAP1L5 HSPB1 GNAI3 MARCHF6 POU2F1 MMS19 HNRNPA0 MYC FNDC5 PPARGC1A UBR4 IGF1 PRKCB COX5A PI4KA USP32 CRY2 GSR SPRY4 MAPT STMN4 ITPR3 OPN4 ID1 ACE BAG6 PCSK1 BAX AGTR1 CXCL8 COPA DDX52 YWHAZ GAPDH GABBR1 CYP11A1 NAP1L1 SLC12A4 POSTN TGFB1 PSME4 SNCA CCKBR IRAK1 GIP ATP6V0B GNRHR SNAPIN SF3A3 CUL3 OXTR EMD SEPTIN4 PRMT1 ADCY10 ESRRB FGF9 PDIA6 NTS NR2F1 IL4 KMT2C SPHK1 GFPT2 MTNR1B CALM1 ENO2 SLC6A3 RHO CYCS RNF40 NR4A2 YWHAG GNA11 HMOX1 IDO1 CINP ERBB2 CHKA PCNA TUBB ABAT GNRH1 PTPRD EIF2A CTSS G6PD THOC1 SLC2A1 ARSH ACHE ARRB2 DYNC2H1 SETD7 IL2RB SERPINA3 TRIM24 TPP2 IGFBP1 HSPA5 TPH2 GNAS SMAD3 ALG1 SOD2 UBE2M HTR7 FN1 PARP1 TMEM33 PIDD1 PCDHB10 CRY1 F8 DRD4 DMXL2 SULT1A2 ACTN1 GJA1 SLC39A6 SVEP1 NAMPT GCLM SIRT1 TF MPDZ THRA HGF PTK2B TM9SF1 CASP7 ZC3H11A FAS PCSK2 LCAT BMAL1 CLEC7A ADAMTS1 CDH13 PAX6 IPO4 MON2 ACTB PGRMC1 GCG BCL2L11 RPL3 NPY SURF4 ESPL1 NR1H2 PPP1R21 IFNG VEGFA PER2 APAF1 TSPO OXT FTL RGS20 HTRA2 HIVEP2 HSPD1 MUC5AC GNAI1 USP10 RBM39 AVP UBQLN4 DST TDO2 MGST1 AIFM1 DRD2 GCH1 SP1 PSMC6 TRIM46 SEPTIN7 HDAC9 CTNNB1 NFKB2 ANXA5 NR1D1 SOD1 ABCB4 DDC XBP1 GDNF DFFA CLOCK G6PC2 PER3 EPS15 AKT1 PAXIP1 STAR HTR3A EBF1 EEF1G SUCLA2 GNB2 LEP NFKB1 SLC23A1 H2AC6 ABCB11 RNF185
